Paper: PMC11044432
Gene lists read by software from the paper's tables and supplementary files (Rummagene). Names were converted to human gene symbols, whatever the organism studied; row order is not kept.

Column: lqae037.nxml-Table_2-Gene_HGNC_symbol
Genes (17): ANO2, C1S, CD9, TERT, TSPAN9, TIGAR, CD163L1, AKAP3, FOXM1, PPP2R2C, DSP, TEAD4, GALNT8, SORBS2, ISG15, CCND2, NDUFA9
